Paper: PMC10239702
Gene lists read by software from the paper's tables and supplementary files (Rummagene). Names were converted to human gene symbols, whatever the organism studied; row order is not kept.

Column: mmc2.xlsx-TableS1-Antibody
Caption: binding, we collected 550 high-quality cohesin ChIP-seq datasets from the GEO26 and ENCODE projects27 (**Table S1**)  Table S1. ChIP-seq datasets used in this study, related to STAR Methods
Genes (5): SMC3, SMC1A, NIPBL, STAG1, STAG2
